Paper: PMC11605478
Source: Rummagene, which extracts columns of genes from supplementary tables. Genes are given as human symbols even where the study used another organism, and not in the table's order.

Column: JEX2-3-e70018-s001.xlsx-Sheet1-GeneNames
Genes (692): RSU1, SNX3, RAB35, ACTL8, DOCK10, DSP, EIF3H, ALCAM, CAP1, UBA1, CDC42, MIF, FAS, RPL8, YWHAE, VBP1, ANXA6, RAC2, STIP1, CUL4B, TGM2, KPNB1, LCP1, ATXN10, VIM, NIBAN1, NUDT5, LTBP3, PPP2R2A, PI4KA, COL4A2, YBX1, TRIP11, SLC16A3, GRN, COL5A1, ACTR2, ITGA3, PSMB4, NUCB1, PCDHGC3, CASK, LAMB2, CD99, VPS26A, PLAUR, FSCN1, CLEC11A, AP2S1, ILK, PYGL, CCT8, CTSB, RUVBL1, BMP1, RAB2A, TCP1, IFITM3, CCT3, SNRPE, TRIM28, PSMD13, CD109, SLC30A1, H2AC21, COPA, HTRA1, AP2M1, CD82, RAB5C, ADAM17, AP1M1, HSP90AA1, ARPC5, ATP6V1A, IGSF8, ANXA4, PSMA3, PSMC4, ABI1, CPOX, THBS2, RPS8, PSMB7, CD151, RPS5, LAMA5, QSOX1, PACSIN2, CAND1, XPO1, ACOT7, HSPA5, ARPC3, TSPAN14, VPS37B, NAPA, RPS2, STXBP1, PSMB5, HSPA4, YWHAB, USP24, COPS2, YWHAQ, GFPT2, DCTN1, CCT6A, ATP6V1B2, PAFAH1B1, PPFIBP1, EXOC4, COPS6, AP2A1, S100A7, ACLY, RARS1, ITGB5, HSPA8, DNPEP, CCT2, TSG101, WNT5A, SRPX, H3-7, EIF4A2, USP7, RRAS, AHNAK, GNAS, HSPG2, RPS11, CDH13, PRPF19, CPNE1, PRDX1, EFTUD2, EPHA2, EIF5B, ME1, RPL7A, LAMA1, CLIC1, SLC20A1, HSPE1, PLXDC2, PLOD1, ACTB, PSMD1, RPL3, CAT, FLNA, EIF4G1, PSMB6, RAB11B, KPNA4, SF3B3, DERA, ARPC1A, FERMT2, NAP1L1, BSG, TXNRD1, MARCKSL1, LAMC1, ARHGDIA, PDCD6IP, KATNAL2, PFKL, ARPC2, NCSTN, PSMA6, ADSS2, GMPS, ATOX1, CTSD, RUVBL2, NQO1, STRAP, PPP2R1A, VPS35, FLNB, PLD3, SLC4A7, PLXNA1, TNFRSF10B, SEC24C, PARP4, MYH9, RAB7A, TUBB4B, STXBP3, HPCAL1, UBA2, STAT2, IARS1, RHOG, MELTF, PSMB3, RPL12, SNAP23, NNMT, NUDC, RPSA, EHD2, RAB27B, PSMC5, LAMP1, ATP1A1, RPS18, PSMA2, MYL6, ITGA2, MCAM, EFR3A, PKM, DYNC1H1, SLC39A14, PTPRA, ANKFY1, NID1, FAT1, EIF3K, CEMIP, CHMP5, PSMC1, RPLP2, PSMC3, WDR1, PSMA7, AP2A2, RPS12, CPNE3, DIP2B, COL12A1, BANF1, PICALM, ANXA5, VPS16, AGRN, GCN1, HUWE1, RPL5, DDX6, CLSTN1, NIBAN2, TNC, EIF3B, IGSF3, KLC1, NUCLEOLIN, IMPDH2, SPARC, ANPEP, XRCC6, ITGB1, COL6A1, ATP1B3, SCARB2, EIF3L, PLEC, CTNNA1, RPL6, PSMD6, PSMD11, CD59, GIT1, FKBP1A, RPS17, FMNL2, FMNL1, SDC1, IPO7, XRCC5, PLSCR3, VCL, MVP, RPL4, CDCP1, SPOCK1, ANKH, COPS8, EEF2, PSMB8, CAPZB, PYGB, CORO1B, RAB8A, CSPG4, S100A16, THBS1, H4C1, SF3B1, WASF2, COPS7B, CACNA2D1, FASN, RPS4X, PLOD2, TRIM25, EPB41L3, STC1, EHD1, SLC44A1, PRDX6, TIMP2, BASP1, GPC1, CSE1L, GDI2, NACA, PSMB1, EIF3A, PRDX2, COL6A2, CD44, EIF3I, PSMB9, YKT6, KPNA3, TBCD, HSP90AB1, H3C15, COPS5, AP1G1, ACTR1B, EFEMP1, FSTL1, COPS3, ADAM10, NCAM1, PRMT1, ENPP1, RNH1, SND1, SUPT16H, B2M, PCBP1, VCAN, HNRNPA2B1, EEA1, RPS7, PSMA4, RPL35A, COPB1, HARS1, EDIL3, S100A13, PLOD3, FAM234A, CCT5, IPO9, CYFIP1, RAN, SERINC5, MMP2, PGD, CYFIP2, RPS13, VPS28, XPOT, RPL15, STX4, DNASE1L1, EHD3, RPL18, CAPNS1, NCKAP1, PRPF8, SNRPD1, PDCD10, ANXA1, PSMC6, RAB10, PLS3, EXT1, ARRDC1, USP15, ITGA6, RTN4, MACROH2A1, GSN, HECTD3, ACTR3, TALDO1, UGP2, STC2, SERPINE1, G6PD, DPYSL2, APP, PSMA5, PSMD12, DSTN, CAPN2, ACTL6A, EHD4, IQGAP1, PSMD14, NRP1, EMP3, LMNA, DARS1, WASF3, NOTCH2, XPO7, ACTN4, TNPO1, PPIA, DIAPH1, TPP2, PRKDC, SFN, COPE, RPS16, S100A11, DNAJA2, DYNC1LI1, MYH14, UBR4, CCNY, GNB2, PTGFRN, HNRNPK, LGALS3BP, PDCD6, TPM3, ATRIP, RACK1, EEF1B2, S100A6, ACSL4, GAPDH, COPB2, ABCC1, CSF1, RPL11, PSMB2, GPI, CARS1, EIF3D, MFGE8, CCT7, MANBA, OTUB1, PPP3R1, RPL13, POLR2H, CCT4, TPBG, TFRC, GNA13, ATP5F1B, RPL18A, GPHN, ACO1, NRAS, ENO1, PREP, NID2, TGFB1, HNRNPD, RAP1B, H3-3A, CYRIB, UGGT1, AHCY, ENG, DNM1L, SPTAN1, GPC6, NPTN, LGALS1, PAICS, NAMPT, TXN, EIF3M, PTX3, ABCE1, EPRS1, MME, CAB39, SLC2A1, SNRNP200, LDHA, PAPPA, EZR, EIF4A1, PPP1CB, KIF5B, EIF3E, PSMD3, RPL30, PGAM1, TPM4, STK24, ATP2B1, PRMT5, CUL1, SLC3A2, RPL7, RAP2B, KARS1, YWHAH, JUP, FBN1, COPS7A, PTPRG, ITPR2, NUMA1, VAC14, OLA1, YWHAG, C1QBP, MAN2A1, BRCC3, AP1B1, AP2B1, RPL17, ARPC1B, VPS4B, MVB12A, DHX15, SEMA5A, GNAI3, RPL27, LAMP2, AIMP2, EEF1G, CAPZA2, TENM4, SRP14, DNAJA1, CAD, GNAI2, ALDH16A1, CTNND1, CAPZA1, TLN1, NRP2, RPLP1, ECM1, MSN, TSPAN4, LDHB, ECPAS, USO1, NME1, MAP4K4, ATIC, P4HB, RAB13, SNX17, RALB, EPHB2, SNRPD3, SLC29A1, ZZEF1, PSMD8, LRP1, FTH1, C1S, RPS15A, ARPC4, RPS3A, AMPD2, ALDOA, TUBB3, DNMT1, MYLK, CD276, HLA-B, TPI1, SLC16A1, NDRG1, CLU, RPL19, RDX, APLP2, VCP, AARS1, SYNCRIP, RPL10A, MYO1C, GPS1, RPS9, PGK1, ADSL, EGFR, CAV1, COL4A1, SRGAP2, ILF3, HSP90B1, CNP, CFL1, PLAU, PFDN6, ACTR1A, ITGA4, CTNNB1, TPT1, FN1, GIPC1, ARF6, SEC31A, IPO4, PPP3CA, DLG1, RECQL, ACTN1, MPRIP, COL6A3, GNB1, EML4, NPEPPS, LARS1, PFN1, IPO5, YWHAZ, IGFBP7, ITGAV, GALE, SDCBP, PSMD2, PSME1, ILF2, ITGA5, TUBB, CD81, COPG1, PABPC1, ECE1, PSAP, TARS1, ALDOC, PFKP, STEAP3, RMND5A, ANXA11, USP9X, SERPINE2, OXSR1, PLXNB2, PGM1, CD47, NPM1, SLC1A5, HSPD1, IGF2R, C3, DMBT1, CAPN1, CHMP4B, LAMA4, SLC6A6, KTN1, PSMA1, PSMD7, EIF3F, SPTBN1, NARS1, LAMB1, CLTC, CD63, TKT, TENM2, MMP14, TAGLN2, CD70, TTYH3, TSPAN9, DDB1, FRMD8, SLC39A10, SLC26A2, MPZL1, HLA-C, RPS20, ZDHHC5, COPS4, FTL, BZW1, PSME3, S100A9, GART, DHRS2, PSMC2, RPS3, RHOC, RO60, RHOA

Column: JEX2-3-e70018-s004.xlsx-Sheet1-GeneNames
Genes (56): HSPG2, STEAP3, S100A9, PARP4, USP15, RPL8, AARS1, KLC1, GMPS, TPBG, TNFRSF10B, SRGAP2, WASF3, ILK, DDX6, ACO1, PLAUR, CD70, TFRC, CPNE3, NCSTN, SND1, AHNAK, RPS17, RPSA, ENG, MANBA, SEC24C, YKT6, ANXA4, VPS28, PRPF8, EXOC4, PTPRG, PLS3, CSE1L, PGM1, GIT1, CD47, RPS4X, ILF3, RPL17, RMND5A, SNAP23, PSMB9, RPS7, COL12A1, ZDHHC5, B2M, TSPAN14, CTNNB1, RPL30, SERINC5, RPL5, SLC26A2, TPP2
